Paper: PMC12320395
Source: Rummagene, which extracts columns of genes from supplementary tables. Genes are given as human symbols even where the study used another organism, and not in the table's order.

Column: main.nxml-Table_4-Gene
Genes (12): ABCA1, ACD, ACTN1, ETV6, FCGR2A, GFI1, MAPK1, MAPK3, RAF1, SHC1, STAT5A, THPO
